Source: Rummagene, which extracts columns of genes from supplementary tables. Genes are given as human symbols even where the study used another organism, and not in the table's order.

Genes (19): KRT19, KRT18, KRT14, KRT24, KRT23, KRT10, KRT15, KRT20, KRT17, KRT4, KRT7, KRT25, KRT1, KRT9, KRT16, KRT26, KRT5, KRT3, KRT27
Column: 12960_2021_Article_673.nxml--
Caption: Table **3**  Pharmacists’ answers to knowledge itemsn (%)D1: General knowledgeK1K2K3K4K5K6K7K8K9D2: Influenza vaccinationK10K11K12K13D3: Contraindications and precautions to vaccinationK14K15K16K17K18K19D4: Storage and administration of vaccineK20K21K22K23D5: Adverse reactions following vaccinationK24K25K26K27K28K29

Paper: PMC8542355
